Gene lists read by software from the paper's tables and supplementary files (Rummagene). Names were converted to human gene symbols, whatever the organism studied; row order is not kept.

Genes (12): AR, CDK2, ESR1, GSK3B, HSP90AA1, NCOA2, NOS2, PPARG, PRSS1, PTGS1, PTGS2, SCN5A
Column: ECAM2022-8823231.nxml--Node_name
Caption: The results showed that in this network (**Table 1**)  The degree value of the main nodes in the ingredient-target network(a) Main active ingredients (Degree > 30)MOL000098MOL000006MOL000422MOL007154MOL000378MOL003896MOL002714(b) Main targets (Degree > 60)PTGS2ESR1HSP90AA1ARNOS2PPARGNCOA2PRSS1SCN5ACDK2PTGS1GSK3B

Paper: PMC9473879
